Paper: PMC6547541 (part 17 of 20)
Source: Rummagene, which extracts columns of genes from supplementary tables. Genes are given as human symbols even where the study used another organism, and not in the table's order.

Column: 13059_2019_1713_MOESM2_ESM.xlsx-Betw_DN-Unnamed_28
Caption: regulatory changes that are invisible to current analytical approaches. Thus, we generated healthy and T**2**  MSigDB enrichments for gene sets with altered centrality. (XLSX 14300 kb)
Genes (254): ZNF611, CXXC5, SMARCC1, WDR1, IRF7, DDX5, KIAA0232, MCM3, TAF11, HSBP1, CX3CL1, ZBTB42, RALY, RPS23, HEXIM1, SNX6, SNCA, S1PR3, HIF1A, SUPT4H1, PINK1, PLCB4, MAN2B1, DPP6, CHN1, MAN1B1, PIEZO1, PTPN22, RASD1, FZD2, SKP1, CTNND1, RPS2, NFE2L2, PRKAR1A, SHROOM3, ZC3H12A, TRIM32, TRIM9, SETD7, BUD23, IRAK1, SMAD6, TRIM38, SMO, RAB2A, NUP88, EIF4G1, TRPV4, NR5A2, SPPL3, TUBB4A, H1-2, RELA, SIX2, GGNBP2, HIRA, DVL3, SYNPO, IFI16, SAFB, MMP2, JUN, YWHAQ, TRIM31, HMG20B, TGIF1, TFE3, MUC1, PRLR, WDR5, ZBTB7A, GSPT1, PIWIL2, SLC9A1, NFYC, KARS1, MPV17L2, MAP3K5, NSG2, PIR, OTUD7B, RNF144A, POLD1, RAB6A, TRADD, PNRC1, PGD, TANK, SIGMAR1, NAALADL2, MSX2, TAPBP, MYD88, EGLN2, TMEM45B, RUVBL2, NEUROD1, SYT13, ESR1, DDX25, TCF3, PSMB10, MORF4L2, SMARCD1, INPPL1, NPNT, FARSA, RNF40, POU6F2, CBX4, SLC6A17, PSMD7, PSMD2, INSM1, USP16, EIF4E2, RTF1, JUP, PRRX1, DNM2, ERBB2, GHSR, ZNF207, HNRNPAB, GRIN2A, ZNF704, HLA-B, RAB27A, SIRT7, PKHD1, RHOG, RALA, SZT2, PIH1D1, POLD4, DNAJA2, NEK4, HSPA8, SCRT2, MECR, SAP18, SSB, CNBP, SLC4A2, CDK9, E2F1, SPOP, LMO4, CAVIN1, RBM15B, PNMA2, ZBTB45, PROSER1, PCSK1, SREBF2, TTYH3, SFRP5, ELK3, TRIM5, PRKRA, RAB11B, SAV1, TRAF7, MECP2, PAWR, HGS, YAP1, MYO1C, PPRC1, RBM14, ZNF524, SFPQ, LEPR, PRSS3, PTRH2, SMG5, IGF2, NUP85, NSD3, HEYL, ITGB6, MTA2, ESRP2, GRB2, SNRNP70, ERH, TCIRG1, NR1H2, TICAM1, SELENOT, SEPHS2, PRDM16, NME2, MNT, DDX11, MAF1, F2RL1, MYC, PSMD3, KCNA3, CDC6, WWC1, GREM2, SAFB2, PIM1, OVOL1, HSF1, CDH13, CTNNBIP1, REL, UBAP2, SEMA3E, OLFM1, RUNX1, PIP4P2, LDHA, SDF2, SOD2, MYBBP1A, LMNA, MICAL2, HCFC1, PLA2G10, HAP1, SLC12A7, ENC1, MPZL1, XRCC6, THOC5, YLPM1, NFKB2, GATA2, MATR3, KCNH1, HNRNPC, E2F3, MED12, LUC7L2, MED1, UBA7, SRPK1, NUCLEOLIN, HNRNPR, TRIM25, SRSF9, EXOSC5, SLC16A9, ETS1, TAF6, SMAD1, POLR2A, FEV, TGIF2

Column: 13059_2019_1713_MOESM2_ESM.xlsx-Betw_DN-Unnamed_29
Caption: regulatory changes that are invisible to current analytical approaches. Thus, we generated healthy and T**2**  MSigDB enrichments for gene sets with altered centrality. (XLSX 14300 kb)
Genes (234): CDK9, HLA-B, RAB6A, NR1H2, RALY, TRIM32, MYO1C, MAF1, CDX2, PIR, SEPHS2, JUP, SRPK1, SOD2, SREBF2, GATA2, BUD23, CAVIN1, NR5A2, TRIM25, TRIM38, CXXC5, MMP2, SMARCA4, PSMB10, SLC16A9, MYBBP1A, POLR2A, IGF2, FZD2, PTPN22, SAFB, ZNF611, SMAD1, PRLR, RBM15B, KCNS3, TRIM26, KHSRP, ESR1, IFI16, PRKAR1A, SNRNP70, RBM39, KCNA3, FRMD8, FARSA, LUC7L2, PAWR, ZNF207, SYT13, TNIP1, PSMD3, TAF11, POLR2H, TANK, CDC34, MYC, TGIF2, MMP11, SNCA, OTUD7B, MED12, ZNF200, CRK, HCFC1, SKP1, TMEM203, MAGED2, RNF144A, ZC3H12A, PNRC1, PINK1, SUPT4H1, RAB27A, TFE3, SMARCC1, HMGA1, RBM14, NSD3, INSM1, TGIF1, ZNF592, SRSF9, ZNF593, MAP3K5, HGS, PCSK1, PKHD1, SRCAP, PPRC1, NR1H4, MED1, GRB2, PIWIL2, HSBP1, HMG20B, MORF4L2, IARS1, E2F1, HNRNPR, FEV, SFRP5, NEUROD1, RNF25, DVL3, SPPL3, NUP85, PBX1, RNF40, JUN, SFPQ, MSX2, DNAJC1, SIRT7, ESRP2, DDX11, SIGMAR1, HIF1A, NUCLEOLIN, TCIRG1, LMNA, PSMD7, MECP2, GREM2, HEYL, NAA60, SMO, GTF2H4, TRIM5, MCM3, F2RL1, TP53INP2, LEPR, HSPA8, SEMA3E, SMG5, YWHAQ, THOC5, USP16, LMO4, NSG2, SCRT2, EXOSC5, YTHDF2, NOTCH3, RAB2A, DDX5, NFE2L2, RUNX1, POLDIP3, RHOG, YAP1, TICAM1, NPNT, MTA2, NUP88, IRAK1, ERBB2, TAF6, DNM2, DDX25, S1PR3, MNT, PRKRA, EIF4G1, UBAP2, MED15, OVOL1, HNRNPC, NFYC, SPOP, HSF1, SMAD6, SNRPN, SDF4, XRCC6, RBPMS2, POLD4, SELENOT, PLCB4, RELA, LAMA2, MYD88, PIM1, PRSS3, SYNPO, PGD, ZNF444, ETS1, PIGS, MATR3, MPZL1, SRSF8, TTLL3, TRPV4, HNRNPUL1, TRIM9, SSB, LDHA, RPS23, GRIN2A, SDF2, FKBP8, ENC1, NFKBIL1, SIX2, HAP1, SNX6, NFKB2, RUVBL2, RPS2, HEXIM1, SLC22A16, SHROOM3, SLC9A1, RAB11B, PTRH2, E2F3, MAN1B1, PSMD2, TAPBP, UBA7, GHSR, WDR1, SZT2, TCF3, KCNH1, ZNF219, RALA, GCSH, ESRRA, ERF, ERG

Column: 13059_2019_1713_MOESM2_ESM.xlsx-Betw_DN-Unnamed_30
Caption: regulatory changes that are invisible to current analytical approaches. Thus, we generated healthy and T**2**  MSigDB enrichments for gene sets with altered centrality. (XLSX 14300 kb)
Genes (232): MYD88, MYT1L, CNBP, TRAF7, ETS1, IMP3, PSMD3, MAF1, SIX2, DLK1, ERF, HSF1, SKIC2, WWC1, DVL3, TRIM9, PINK1, S1PR3, SNCA, TCIRG1, LSM14A, RAB2A, TRIM5, MECR, SIGMAR1, IARS1, TNIP1, MED1, ZP1, GRB2, SMARCC1, CTDSP1, CDX2, RTF1, HEPACAM2, SNX6, HAP1, NSG2, LEPR, TP53INP2, PKHD1, PBX1, SRCAP, SREBF2, ZNF311, MNT, SAP18, NEK4, IRAK1, MECP2, JUP, GCSH, HNRNPR, MICAL2, NPNT, SFPQ, RAB6A, TRIM38, TRADD, LDHA, RPS2, NME2, LAMA2, PRKAR1A, MYC, PRKRA, PRLR, MTA2, TCF3, OVOL1, NR5A2, POLD1, SRSF9, RAB27A, SMO, PTRH2, NFKB2, PRRX1, EXOSC5, REL, HLA-B, ZNF215, CRK, PSMD7, SFRP5, MRTFA, LMNA, KHSRP, SLC9A1, YLPM1, RBM14, GATA2, ERBB2, NSD3, PPM1G, MYBBP1A, PIEZO1, YAP1, CX3CL1, F2RL1, PIH1D1, IFI16, NUP85, NFYC, GHSR, NRM, SAFB2, POLR2H, PNRC1, HMG20B, MPV17L2, TXNL1, TCEAL4, ZNF219, SOD2, PARP10, TMEM45B, ESRRA, HNRNPC, HIF1A, YTHDF2, PIWIL2, SKP1, RBM39, HAMP, TGIF2, MED15, ZNF207, SDF4, TRPV4, RNF40, SSU72, TADA3, SMARCB1, RELA, ESR1, MPZL1, HEYL, FZD2, RHOG, TRIM31, SMAD1, LMO4, DDX5, JUN, PLA2G10, KCNA3, TICAM1, FARSA, SLC4A2, NUCLEOLIN, SSB, RASD1, PIGS, MAP3K5, TGIF1, POLD4, TFE3, BUD23, E2F3, MORF4L2, ZNF524, XRCC6, SRPK1, ZNF205, GLO1, FHL3, GTF2H4, PAWR, ZMIZ2, PIM1, RUNX1, SPPL3, PCSK1, NFKBIL1, SZT2, SEPHS2, YWHAQ, RPS23, SAV1, TAF11, HNRNPUL1, DNM2, CAVIN1, PTPN22, HSPA8, MCM3, TRIM26, EIF4H, NR1H4, E2F1, SMARCA4, ZC3H12A, RUVBL2, MED12, MUC1, OLFM1, KCNH1, POLR2A, HMGA1, IFITM1, SCRT2, HSBP1, DNAJA2, SDF2, MSX2, SMARCD1, NEUROD1, PRSS3, HCFC1, SNRNP70, NUP88, MYO1C, GMCL1, MKNK2, EIF4G1, ZNF593, SMAD6, PGD, PNMA2, TRIM32, TAPBP, SETD7, PSMB10, SHROOM3, TTYH3, HGS, RNF144A, ELK3, RNF25, RBM15B, NR1H2

Column: 13059_2019_1713_MOESM2_ESM.xlsx-Betw_DN-Unnamed_31
Caption: regulatory changes that are invisible to current analytical approaches. Thus, we generated healthy and T**2**  MSigDB enrichments for gene sets with altered centrality. (XLSX 14300 kb)
Genes (221): ZNF552, PIR, SNX6, RNF40, NPNT, REL, RAB27A, HNRNPR, PIEZO1, IRF7, TRAF7, CAVIN1, MYC, SDF2, RPS2, YAP1, INPPL1, E2F1, KCNS3, HSF1, SELENOT, PRKAR1A, SNRNP70, PIH1D1, RALA, HSPA8, NAA60, PSMD7, TRIM9, SLC22A16, GATA2, FHL3, NOTCH3, YTHDF2, ZNF704, NEUROD1, H1-2, ZNF524, LUC7L2, ERH, NR1H4, SMAD6, RTF1, LAMA2, TAF6, OTUD7B, SIX2, ZNF593, TBL1Y, DNM2, RHOG, WDR1, HNRNPC, ZP1, MRTFA, RBM14, SNCA, SZT2, S1PR3, NFKBIB, GGNBP2, SSB, SRPK1, SEMA3E, IFITM1, TNIP1, TGIF2, SMARCB1, HMG20B, TACO1, LMNA, HIF1A, RNF144A, MECP2, PIM1, ELK3, JUN, PINK1, LEPR, NFKBIL1, MSX2, DVL3, TCF3, ZMIZ2, HEYL, TAPBP, GMCL1, NSG2, POLDIP3, IFI16, RAB2A, ESR1, PAWR, EIF4G1, WDR5, SLC12A7, SLC4A2, MED1, NEK4, TTYH3, MICAL2, MNT, MUC1, LMO4, SKIC2, RUNX1, KCNH1, SLC9A1, JUP, CTNNBIP1, TTLL3, PTPN22, FZD2, POLR2H, FLII, POLD1, SMARCA4, GTF2H4, FEV, UBA7, HMGA1, NUCLEOLIN, SYNPO, ZNF444, SMO, TRPV4, TANK, ZBTB7A, SMAD1, PPRC1, TCIRG1, NR5A2, NFE2L2, RAB6A, MED31, XRCC6, ZC3H12A, SCRT2, CXXC5, TICAM1, SRSF9, MAP3K5, SRSF8, UBAP2, PNRC1, YWHAQ, PTPN9, SFRP5, GRIN2A, ERBB2, E2F7, TUBB4A, POLD4, DOT1L, WWC1, TM9SF1, PSMD3, PSMD2, TGIF1, EIF4E2, RBM39, ZNF611, MYBBP1A, PLCB4, ERG, CNBP, ZNF592, PLA2G10, SEPHS2, USP16, PIP4P2, SREBF2, ZNF207, SMG5, MCM3, CTDSP1, IGF2, SMARCC1, TRIM38, HLA-B, NUP85, ZNF219, TRIM31, PRRX1, RUVBL2, MMP2, PSMB10, TAF11, RPS23, SIGMAR1, TRIM32, GRB2, MYO1C, PRRC2A, OVOL1, SOD2, TMEM45B, DDX5, SUPT4H1, SLC6A17, IRAK1, RELA, ERF, ETS1, KCNA3, NFKB2, SETD7, TXNL1, F2RL1, MED12, DNAJA2, NOSTRIN, SKP1, PBX1, LBH, PRLR, KHSRP, INSM1, SPPL3, SFPQ, NR1H2

Column: 13059_2019_1713_MOESM2_ESM.xlsx-Betw_DN-Unnamed_32
Caption: regulatory changes that are invisible to current analytical approaches. Thus, we generated healthy and T**2**  MSigDB enrichments for gene sets with altered centrality. (XLSX 14300 kb)
Genes (204): SPOP, MYD88, SYT13, PLA2G10, RBM14, YLPM1, MSX2, F2RL1, MED12, POLD1, FRMD8, SKP1, GSPT1, NAA60, TP53INP2, SNRNP70, MICAL2, FARSA, TFE3, HMGA1, DVL3, HSF1, SMARCB1, INSM1, GHSR, NUCLEOLIN, ZBTB7A, GTF2IRD1, PNRC1, RBM15B, PIM1, MCM3, TRIM5, HNRNPC, YWHAQ, SMARCA4, MRTFA, ERBB2, SSB, TRPV4, IFI16, SIGMAR1, NOTCH3, IFITM1, CXXC5, PKHD1, FZD2, TAPBP, TGIF2, HNRNPAB, HAMP, PPRC1, MPV17L2, RASD1, NUP88, RBM39, SELENOT, TADA3, INPPL1, NFKBIL1, TAF6, ZNF207, LEPR, TAGLN3, SIX2, ZNF552, HNRNPUL1, SNX6, NEUROD1, ENC1, RAB6A, NPNT, RPS23, TCF3, HMG20B, LSM14A, JUN, RUNX1, PTPN22, RAB2A, SAP18, HAP1, SMO, MYC, ZC3H12A, CX3CL1, E2F1, NR1H2, TRIM25, RPS2, IRF7, SNRPN, PRSS3, PIWIL2, SREBF2, IARS1, MORF4L2, IRF5, RNF144A, GREM2, SMAD1, POLD4, SNCA, SUPT4H1, DDX5, NFKBIB, NR1H4, RUVBL2, GCSH, SLC12A7, PSMD7, POLR2H, SYNPO, UBA7, TRADD, PCSK1, ESR1, GRIN2A, MAP3K5, TUBB4A, PIGS, HSPA8, TGIF1, MED1, TRIM38, HIF1A, SMAD6, PPM1G, PRRX1, FLII, PIH1D1, MECP2, ZNF704, PSMD3, ZNF611, RALA, RNF40, PAWR, EGLN2, SPPL3, TCIRG1, RELA, RHOG, KCNH1, SHROOM3, NFE2L2, HNRNPR, MMP11, LMNA, SLC4A2, IGF2, TICAM1, TANK, E2F3, TXNL1, ERF, GATA2, MYO1C, NR5A2, MNT, PBX1, PSMD2, EIF4G1, SFPQ, NCOA4, HSBP1, TNIP1, H1-2, NUP85, SAFB, SRSF9, ZNF219, PINK1, NEK4, PIP4P2, IRAK1, SEMA3E, LUC7L2, TMEM203, LMO4, TRIM32, RTF1, MMP2, ERG, GTF2H4, SMARCC1, OLFM1, SOD2, PTRH2, MAF1, USP16, DNM2, PSMB10, SRPK1, PRKAR1A, SAFB2, USP11, PRLR, SLC16A9, KCNS3, WDR5, SMG5, SLC9A1, TTYH3

Column: 13059_2019_1713_MOESM2_ESM.xlsx-Betw_DN-Unnamed_33
Caption: regulatory changes that are invisible to current analytical approaches. Thus, we generated healthy and T**2**  MSigDB enrichments for gene sets with altered centrality. (XLSX 14300 kb)
Genes (202): RASD1, POLDIP3, JUP, SIRT7, PARP10, IGF2, NME2, MSX2, SIX2, SPPL3, NCOA4, SETD7, SLC12A7, VPS72, SMO, TRIM26, MNT, ELK3, TAF11, HEYL, SDF2, MED31, MRTFA, MATR3, MAN2B1, PSMD2, MAGED2, MYD88, POU6F2, HAP1, PRLR, SAV1, TTYH3, MAP3K5, HIRA, MKNK2, PSMD7, RPS23, IARS1, PTPN22, JUN, HEXIM1, TCIRG1, ZNF524, PIWIL2, SZT2, SLC9A1, SEMA3E, HNRNPR, SMARCB1, SSU72, RUNX1, NR1H2, RUVBL2, TGIF2, MED1, ERG, POLR2H, RNF40, SHROOM3, GTF2H4, SMAD1, ZC3H12A, MECP2, PRRX1, PRDM16, HNRNPAB, RALA, MYO1C, KCNH1, SMARCD1, NFKBIL1, SMARCC1, PIEZO1, YAP1, RHOG, GHSR, IFITM1, HMGA1, SCRT2, WWC1, KCNS3, TCEAL4, DNM2, EGLN2, RAB11B, GTF2IRD1, RTF1, UBAP2, SIGMAR1, MICAL2, ZBTB45, TCF3, KIAA0232, HSPA8, NUP85, TADA3, DVL3, NR5A2, SPOP, NFKBIB, NFKB2, PLA2G10, SYNPO, GMCL1, SAFB, XRCC6, TNIP1, HSF1, SMARCA4, TFE3, ENC1, NSD3, ZP1, POLR2A, PINK1, HCFC1, NR1H4, NFYC, THUMPD3, MMP2, POLD4, IMP3, NEUROD1, REL, MYBBP1A, TRIM25, MGP, GATA2, ERBB2, SOD2, SSB, TRIM9, SKIC2, PBX1, GRB2, PSMB10, TRIM38, RAB6A, TICAM1, RELA, SFPQ, ESR1, MPV17L2, PRKAR1A, INPPL1, NUCLEOLIN, TAPBP, TGIF1, OVOL1, TANK, F2RL1, ZNF667, POLD1, THOC5, SDF4, NPNT, SRSF8, E2F7, TRADD, DDX5, PIH1D1, OTUD7B, IRAK1, TAF6, TRAF7, IRF7, RAB2A, IFI16, OLFM1, SFRP5, SLC22A16, LMNA, USP11, SMAD6, MED12, LMO4, HIF1A, TRPV4, HAMP, NUP88, PSMD3, LDHA, SRCAP, TRIM5, INSM1, TM9SF1, CAVIN1, PRSS3, YWHAQ, SELENOT, SAP18, SNCA, ZBTB7A, SAFB2, KARS1, PIM1, RBM39, RBM15B, TRIM32, SCRT1, WDR5

Column: 13059_2019_1713_MOESM2_ESM.xlsx-Betw_DN-Unnamed_34
Caption: regulatory changes that are invisible to current analytical approaches. Thus, we generated healthy and T**2**  MSigDB enrichments for gene sets with altered centrality. (XLSX 14300 kb)
Genes (203): NSD3, ETS1, TGIF2, SIGMAR1, PRKRA, RELA, RALY, RTF1, PGD, OTUD7B, IRAK1, SAFB2, TRIM9, TTLL3, RPS2, HGS, RUVBL2, HEPACAM2, TCF3, ESRRA, PSMD2, SNX6, MYC, SUPT4H1, HLA-B, ERBB2, RUNX1, SMARCD1, IRF5, SRSF9, TCIRG1, PBX1, PNMA2, HSPA8, PSMD7, DVL3, TRPV4, TRIM25, MED12, POLD4, RAB27A, SKP1, SFPQ, RASD1, PLCB4, PKHD1, LBH, SMARCB1, SMAD6, SMAD1, TP53INP2, MNT, SLC6A17, ERG, OVOL1, SHROOM3, NR1H4, MMP11, TM9SF1, ZNF207, TICAM1, PPM1G, RBM15B, TUBB4A, PAWR, PIGS, PPRC1, PRLR, SREBF2, H1-2, LDHA, RPS23, RBM14, YDJC, SIX2, NEUROD1, PIWIL2, GRB2, TNIP1, PNRC1, HEYL, FZD2, RALA, MYO1C, TRIM31, GRIN2A, SPPL3, ZNF704, GREM2, TFE3, HIRA, SEPHS2, IARS1, MKNK2, MAP3K5, SLC9A1, EIF4E2, MRTFA, SRCAP, REL, THOC5, ITGB6, TRIM38, CAVIN1, TRIM5, SZT2, E2F1, NR1H2, NR5A2, ESRP2, ESR1, MSX2, LEPR, PRSS3, KCNS3, LMNA, LMO4, HNRNPC, PIM1, TRIM32, SLC12A7, HMGA1, POLDIP3, HSF1, NOTCH3, SMO, IFI16, RNF25, TANK, FARSA, MORF4L2, PIH1D1, JUN, SAV1, SAP18, IFITM1, UBA7, SEMA3E, OLFM1, TBL1Y, MTA2, NFE2L2, ZNF205, ZNF677, GCSH, NPNT, RAB6A, POLR2A, TCEAL4, SLC4A2, RBM39, WWC1, ZNF593, GHSR, SNRPN, LSM14A, SMARCA4, IRF7, MAN2B1, SCRT2, NFYC, PIP4P2, YTHDF2, YWHAQ, IGF2, TRADD, SRPK1, POLR2H, USP16, SMARCC1, FKBP8, HCFC1, SETD7, SMG5, KIAA1191, HAP1, SNRNP70, PRKAR1A, TRIM26, PTPN22, WDR1, MECP2, S1PR3, NUP85, MPZL1, PRDM16, NUP88, NAALADL2, SNCA, INSM1, TADA3, HIF1A, NFKBIL1, NFKBIB, VPS72, MYD88, MED1, PSMD3, ZC3H12A, KCNA3, SYT13, YAP1, MICAL2

Column: 13059_2019_1713_MOESM2_ESM.xlsx-Betw_DN-Unnamed_35
Caption: regulatory changes that are invisible to current analytical approaches. Thus, we generated healthy and T**2**  MSigDB enrichments for gene sets with altered centrality. (XLSX 14300 kb)
Genes (177): SNRPN, MCM3, MORF4L2, PSMD7, CAVIN1, SIGMAR1, PTRH2, TGIF2, OLFM1, YWHAQ, SMARCC1, PLCB4, TCIRG1, RAB2A, S1PR3, SLC9A1, PCSK1, PRKAR1A, TCF3, NFYC, HSF1, NSD3, SZT2, NFE2L2, PINK1, MED12, HEYL, KHSRP, JUN, TADA3, TRIM32, PSMD3, SMG5, SYNPO, SNRNP70, RBM14, SKIC2, SRPK1, NR5A2, PKHD1, SMAD1, RALA, MTA2, HAMP, GLO1, SLC6A17, SOD2, TTYH3, PTPN22, KCNH1, RUNX1, PRDM16, ESRP2, MAN2B1, PIH1D1, MYT1L, NUP88, SREBF2, HNRNPR, INSM1, HNRNPAB, PBX1, SRCAP, MED1, SMARCB1, MECP2, TNIP1, SEPHS2, GREM2, FEV, KARS1, MED31, PIR, MRTFA, SELENOT, ZC3H12A, NEUROD1, RUVBL2, SAV1, F2RL1, NUP85, PRRX1, RHOG, GHSR, ERBB2, TUBB4A, KCNA3, TRIM9, MNT, LDHA, SIRT7, WDR1, SDF2, SMARCD1, ESRRA, SAFB, RNF144A, PSMB10, GRIN2A, SMAD6, NEK4, NSG2, ZNF677, LSM14A, LMO4, NME2, SSB, ESYT1, E2F3, TMEM45B, SIX2, SKP1, ESR1, TRADD, NFKBIL1, THOC5, TM9SF1, SMO, PSMD2, SEMA3E, BUD23, TGIF1, MMP2, SPOP, RAB11B, IFITM1, E2F1, MYC, GSPT1, RELA, IRF7, XRCC6, ETS1, IRF5, NR1H2, MSX2, HMGA1, E2F7, SNCA, POLR2H, REL, HIF1A, HSBP1, SNX6, SAP18, TFE3, PRKRA, IRAK1, MAP3K5, TAPBP, SDF4, MPV17L2, PNMA2, PAWR, NFKBIB, ZBTB45, YAP1, ZNF205, NR1H4, ELK3, LEPR, NOSTRIN, GRB2, IGF2, TANK, SCRT2, PRLR, TRIM31, IFI16, HLA-B, MUC1, TRIM25, SYT13, SFPQ, TRPV4, SLC4A2, UBA7

Column: 13059_2019_1713_MOESM2_ESM.xlsx-Betw_DN-Unnamed_36
Caption: regulatory changes that are invisible to current analytical approaches. Thus, we generated healthy and T**2**  MSigDB enrichments for gene sets with altered centrality. (XLSX 14300 kb)
Genes (182): MAF1, IFI16, PIM1, TP53INP2, SCRT2, RHOG, EGLN2, ZNF219, KARS1, SMAD1, HAMP, RAB27A, PRKRA, HNRNPAB, SETD7, SLC16A9, PIWIL2, IGF2, MYO1C, ENC1, TRIM5, SAP18, SNRNP70, LDHA, INSM1, SSU72, GRB2, RBM14, MUC1, SNX6, KCNH1, TRIM32, RBM39, POLD1, NOTCH3, POLR2A, PIP4P2, YAP1, MMP2, ZBTB45, ESRP2, PAWR, MED15, TRIM38, ETHE1, PRDM16, SOD2, MED12, USP16, ESRRA, NCOA4, MICAL2, MMP11, SIRT7, SRSF9, MATR3, RBM15B, SFRP5, TICAM1, PTPN22, LMNA, SUPT4H1, PIGS, TTYH3, HNRNPR, IRF5, SLC22A16, MCM3, SMARCA4, LEPR, SMARCD1, F2RL1, FHL3, PLCB4, CAVIN1, SRCAP, TUBB4A, TMEM203, HIRA, NME2, GMCL1, PBX1, TRIM9, TRPV4, SLC6A17, E2F3, RAB2A, ZC3H12A, TM9SF1, SLC9A1, RNF25, TGIF1, SMARCB1, NR5A2, TAF11, FKBP8, TAF6, INPPL1, NEUROD1, SAFB, ERH, IRAK1, SKP1, SYNPO, HIF1A, SSB, NUP85, PLA2G10, LAMA2, SFPQ, TRIM26, TAPBP, SNRPN, TADA3, RUNX1, TANK, OTUD7B, ZNF207, SRPK1, SDF2, SMARCC1, SEMA3E, HSPA8, PRKAR1A, NAA60, HMG20B, ZNF311, PSMD2, NPNT, MSX2, PSMB10, TRIM25, MAP3K5, MRTFA, JUP, GRIN2A, RELA, RAB6A, E2F7, SAV1, GATA2, MYC, HEYL, MAN2B1, IRF7, PRLR, PTRH2, HNRNPC, SPOP, MECR, IFITM1, RNF144A, NUCLEOLIN, RAB11B, TCF3, RPS2, YWHAQ, RUVBL2, NR1H2, MYD88, SMO, WWC1, NEK4, PINK1, ETS1, WDR5, TCIRG1, PIH1D1, HSF1, SNCA, LSM14A, ZNF200, KHSRP, JUN, HAP1, PSMD7, SYT13, HMGA1, MED1, SZT2, XRCC6, NFKBIL1

Column: 13059_2019_1713_MOESM2_ESM.xlsx-Betw_DN-Unnamed_37
Caption: regulatory changes that are invisible to current analytical approaches. Thus, we generated healthy and T**2**  MSigDB enrichments for gene sets with altered centrality. (XLSX 14300 kb)
Genes (168): MUC1, KIAA0232, FZD2, ESYT1, ZMIZ2, RNF40, POLD1, NR1H2, PIM1, XRCC6, JUN, SMARCA4, TRIM38, SHROOM3, RELA, TRIM32, SFPQ, MYO1C, GGNBP2, YWHAQ, SNX6, SIX2, SAP18, SNCA, CAVIN1, RPS2, S1PR3, GRIN2A, TAF11, THUMPD3, MKNK2, POLR2H, NUP88, USP11, PKHD1, TP53INP2, HNRNPC, PLA2G10, MSX2, PSMD2, SFRP5, TNIP1, RAB2A, TCF3, SLC4A2, MPZL1, HLA-B, NUCLEOLIN, INPPL1, E2F7, THOC5, HAP1, SEMA3E, TICAM1, ZNF593, TADA3, PTPN22, SNRPN, PIP4P2, PRLR, MYBBP1A, RUNX1, PBX1, NEUROD1, TRAF7, PSMD3, JUP, LSM14A, SREBF2, KCNA3, NAALADL2, SSB, IFI16, SMAD6, MED1, MAP3K5, IRAK1, MED31, SPOP, NPNT, SYNPO, VPS72, HMGA1, TCIRG1, TMEM203, SELENOT, SOD2, GATA2, TANK, TMEM45B, SYT13, SETD7, PGD, GSPT1, PAWR, WDR1, TFE3, HNRNPUL1, SMAD1, LDHA, HNRNPAB, SAFB, TRPV4, HEYL, UBA7, SDF2, SNRNP70, PRRC2A, RAB11B, IRF7, HSPA8, TRIM5, LUC7L2, NOTCH3, ESR1, POLD4, ZNF598, MECR, INSM1, HNRNPR, MORF4L2, PSMB10, SMO, RAB27A, IGF2, TGIF2, MYD88, YAP1, SLC9A1, HMG20B, MED12, RNF144A, GHSR, MMP2, SKP1, LAMA2, TAPBP, TACO1, TRADD, ERF, FDX1, REL, PRRX1, TM9SF1, HIF1A, PINK1, SRPK1, ZNF524, ZC3H12A, SZT2, RALA, MYC, MECP2, PARP10, ELK3, ZNF207, IARS1, HGS, SRCAP, LMNA, NR1H4, NSD3, USP16, GLO1, RALY, WWC1, TTLL3, RPS23

Column: 13059_2019_1713_MOESM2_ESM.xlsx-Betw_DN-Unnamed_38
Caption: regulatory changes that are invisible to current analytical approaches. Thus, we generated healthy and T**2**  MSigDB enrichments for gene sets with altered centrality. (XLSX 14300 kb)
Genes (165): KARS1, ZC3H12A, XRCC6, VPS72, HNRNPUL1, PRLR, SYT13, HMGA1, MAN1B1, RUVBL2, JUN, GSPT1, TRIM9, SUPT4H1, SZT2, NFKBIB, TANK, TMEM45B, POLD4, PAWR, TRPV4, LEPR, INPPL1, MYD88, SNCA, TAF6, MXRA5, RAB6A, MED12, SLC9A1, RUNX1, SRSF9, ESR1, NCOA4, NR1H4, SMARCC1, RBPMS2, TRAF7, IRF7, MECP2, PIWIL2, HSF1, MYC, NSD3, PRKAR1A, HNRNPR, SYNPO, PBX1, NUCLEOLIN, PIR, INSM1, SMO, SFPQ, PLA2G10, TRIM32, POLDIP3, PIP4P2, ERBB2, PRRX1, TRIM38, TRIM5, SMAD1, MSX2, SMARCB1, MATR3, ZNF593, SFRP5, TUBB4A, MED1, SIX2, LMNA, TCIRG1, LMO4, ZP1, GRIN2A, SRSF8, RELA, SMAD6, SMARCA4, IARS1, ZNF444, PKHD1, GRB2, WDR5, MAF1, LSM14A, HNRNPAB, TM9SF1, RBM14, SAV1, JUP, GATA2, RAB2A, SREBF2, SNRNP70, RALA, MNT, SCRT2, YAP1, SOD2, ZBTB42, MECR, PSMD3, SSB, PINK1, HSBP1, MYT1L, USP16, PSMD2, PARP10, RNF40, MAP3K5, ESRRA, SRPK1, HIF1A, RNF144A, F2RL1, PRKRA, MRTFA, SLC22A16, PSMD7, SAP18, TAPBP, PIH1D1, SKP1, RAB11B, TRADD, TADA3, IGF2, NR5A2, SIGMAR1, MYBBP1A, RTF1, NEUROD1, HEXIM1, SNRPN, NFKB2, GTF2H4, WWC1, SEPHS2, SDF4, PSMB10, ZBTB7A, TICAM1, TRIM25, PNMA2, IRAK1, YTHDF2, NEK4, ELK3, FEV, KCNH1, TTYH3, PTPN22, POLD1, ZNF207, YWHAQ, MUC1, TP53INP2, HAP1, NUP85, THUMPD3, TGIF1, TNIP1, ERF

Column: 13059_2019_1713_MOESM2_ESM.xlsx-Betw_DN-Unnamed_39
Caption: regulatory changes that are invisible to current analytical approaches. Thus, we generated healthy and T**2**  MSigDB enrichments for gene sets with altered centrality. (XLSX 14300 kb)
Genes (164): TRPV4, KHSRP, MECP2, SETD7, SMARCB1, TTYH3, HEYL, ZC3H12A, HSPA8, ZNF205, RNF40, TADA3, PIM1, REL, ZBTB7A, TACO1, ZNF207, RBM39, NME2, TCIRG1, PAWR, HNRNPUL1, MED12, BUD23, WDR1, OVOL1, SRPK1, KARS1, HGS, SRSF8, LUC7L2, TNIP1, ZNF219, RASD1, TAF11, LMNA, TRIM38, PARP10, RBM14, SUPT4H1, MED1, RAB6A, TRIM32, PSMD7, ZBTB45, OLFM1, FKBP8, PSMD3, NOTCH3, SAV1, NPNT, MCM3, MAN1B1, TCF3, IMP3, RAB27A, SMARCC1, NUCLEOLIN, PRLR, RTF1, SDF4, HIF1A, RAB11B, SIRT7, HSF1, PRKRA, ITGB6, TGIF1, IFI16, MNT, MYC, MAP3K5, INPPL1, TAPBP, NFKB2, TRADD, TXNL1, MPV17L2, LSM14A, PSMD2, PINK1, INSM1, ZNF524, SSB, LBH, SOD2, JUN, NR5A2, FHL3, SMO, PBX1, NCOA4, SMG5, PROSER1, ZNF677, SLC6A17, PRKAR1A, MSX2, TRAF7, SPPL3, RUVBL2, TANK, HEXIM1, WWC1, PTPN22, POLDIP3, SIX2, POLD4, OTUD7B, GREM2, IRF5, LDHA, SIGMAR1, NFKBIL1, HLA-B, KCNS3, SCRT1, SREBF2, RUNX1, HIRA, TRIM25, MORF4L2, NFE2L2, ERG, SNCA, SRSF9, RELA, ESR1, SLC9A1, MYO1C, MRTFA, NUP85, GHSR, ETS1, YTHDF2, SMAD6, PRRX1, SZT2, NAALADL2, PIH1D1, SKP1, SNX6, TUBB4A, SLC4A2, RPS23, HAMP, NAA60, SLC22A16, TRIM9, USP16, ESRRA, SFPQ, THOC5, HMG20B, SMARCA4, NEUROD1, XRCC6, PRDM16, TRIM5, RNF144A, SNRNP70, HMGA1, MYBBP1A, ERBB2

Column: 13059_2019_1713_MOESM2_ESM.xlsx-Betw_DN-Unnamed_40
Caption: regulatory changes that are invisible to current analytical approaches. Thus, we generated healthy and T**2**  MSigDB enrichments for gene sets with altered centrality. (XLSX 14300 kb)
Genes (149): IGF2, OVOL1, ESR1, NEUROD1, SPOP, NUP88, SMAD6, PRKAR1A, TAF11, RALA, YAP1, PIP4P2, RBM15B, VPS72, TMEM203, PBX1, WDR1, ZC3H12A, WDR5, HIF1A, TCIRG1, RBM14, LAMA2, TTLL3, ZNF207, IRF7, HGS, IFITM1, PSMD7, LSM14A, SLC4A2, PIWIL2, MUC1, SCRT2, ZBTB7A, MKNK2, KIAA0232, LUC7L2, THOC5, HMG20B, UBA7, FLII, XRCC6, PSMB10, SOD2, JUP, ZNF704, TBL1Y, PRRX1, MED12, JUN, RAB6A, SHROOM3, F2RL1, RUVBL2, TAGLN3, IRAK1, MAF1, KLHDC8A, FEV, HSPA8, PAWR, RNF25, IARS1, MRTFA, MECP2, PRLR, TICAM1, MNT, SLC9A1, SMO, MSX2, SPPL3, TRIM9, PRKRA, SFRP5, IRF5, ESRRA, SMARCC1, PSMD3, TTYH3, MYBBP1A, IFI16, NR1H4, TRADD, RHOG, SNCA, SMAD1, NFKBIL1, NPNT, RAB27A, NFE2L2, SSB, PTPN22, TADA3, TUBB4A, NME2, MAP3K5, S1PR3, TAF6, UBAP2, HSF1, HMGA1, OTUD7B, PIM1, TRIM38, WWC1, TAPBP, MED1, ZNF598, SYNPO, TRPV4, OLFM1, SRSF9, PINK1, LMNA, RELA, TGIF1, LMO4, NOTCH3, NR5A2, USP16, NR1H2, NFYC, TCF3, HEXIM1, SMARCD1, SIX2, TNIP1, INSM1, GATA2, SKIC2, PIH1D1, PARP10, HAP1, RNF40, MYC, FKBP8, SRPK1, RAB11B, TANK, SNRPN, TRAF7, MMP2, TRIM32, PPRC1, SAFB, NFKB2, TRIM5

Column: 13059_2019_1713_MOESM2_ESM.xlsx-Betw_DN-Unnamed_41
Caption: regulatory changes that are invisible to current analytical approaches. Thus, we generated healthy and T**2**  MSigDB enrichments for gene sets with altered centrality. (XLSX 14300 kb)
Genes (143): TGIF2, GGNBP2, JUN, IMP3, RNF40, GATA2, YDJC, OTUD7B, PRKAR1A, NR5A2, SIRT7, SYNPO, SEMA3E, NUCLEOLIN, RAB11B, USP16, PRDM16, S1PR3, MNT, SMARCA4, SRSF8, TBL1Y, PIWIL2, IRF5, TRIM25, ZNF311, SNX6, ESRRA, TUBB4A, SIX2, LMNA, MED1, SPPL3, RAB2A, PTPN22, SCRT1, RUNX1, RELA, MMP2, KCNA3, USP11, TGIF1, IFITM1, SFPQ, RAB27A, SNCA, OLFM1, XRCC6, SDF2, ZMIZ2, HIF1A, IRAK1, NPNT, PSMD7, RBM14, POLR2A, SREBF2, MUC1, RNF25, KCNS3, MAP3K5, PIH1D1, OVOL1, PIR, SPOP, MYT1L, YTHDF2, PSMD2, RPS2, TRIM32, PCSK1, MYD88, ZNF207, MORF4L2, WDR1, PIM1, POLR2H, TACO1, HCFC1, YLPM1, PSMB10, HEYL, TRPV4, SMO, ZNF552, NFE2L2, SAP18, INSM1, TAPBP, YWHAQ, IARS1, YAP1, HLA-B, SMAD6, WWC1, TRIM38, TAF6, ZNF704, MSX2, MYO1C, TCF3, HNRNPAB, HAMP, NEUROD1, NR1H4, PRKRA, SKP1, NOSTRIN, HGS, SMARCD1, MAF1, PINK1, PAWR, SMAD1, RHOG, TNIP1, TMEM203, TCIRG1, HNRNPR, TICAM1, HSPA8, SSU72, TFE3, SRCAP, TRAF7, SMARCC1, MCM3, NFKBIB, FLII, PKHD1, SSB, ETS1, MECP2, SAV1, IGF2, TRIM9, LMO4, FKBP8, MAN1B1, ZC3H12A, MKNK2, RUVBL2, MYC

Column: 13059_2019_1713_MOESM2_ESM.xlsx-Betw_DN-Unnamed_42
Caption: regulatory changes that are invisible to current analytical approaches. Thus, we generated healthy and T**2**  MSigDB enrichments for gene sets with altered centrality. (XLSX 14300 kb)
Genes (141): MYO1C, HAP1, MYC, S1PR3, SETD7, SSU72, SOD2, SPPL3, MMP2, RAB2A, ZNF593, KCNH1, TCIRG1, HMG20B, PIEZO1, SMG5, ZNF667, RNF40, TBL1Y, IFI16, PRKRA, IRF7, SLC9A1, MTA2, MED1, ZNF704, TRIM26, SMARCB1, NFE2L2, UBAP2, NUCLEOLIN, NEK4, NFYC, HIF1A, SNCA, PRLR, TRPV4, PIM1, PRKAR1A, PRRX1, OTUD7B, RBM14, MED12, GLO1, ZMIZ2, RUNX1, YDJC, MECP2, SNX6, MCM3, PPRC1, PIWIL2, TADA3, TAGLN3, IGF2, SDF2, TGIF1, TFE3, NEUROD1, MORF4L2, NFKB2, RELA, HAMP, JUN, OLFM1, GHSR, RBM15B, THUMPD3, SMO, MAN2B1, ETS1, RPS23, NUP85, PARP10, ZNF207, NR1H2, PSMD3, LAMA2, TICAM1, RAB27A, TCF3, WWC1, PINK1, TNIP1, IRF5, SEMA3E, SRCAP, WDR5, TGIF2, NR5A2, RAB6A, F2RL1, PTPN22, SFRP5, IRAK1, USP16, SAFB, TRIM25, MYD88, SMAD6, WDR1, SMARCC1, NME2, VPS72, OVOL1, FZD2, TRIM9, NSD3, LEPR, YWHAQ, HEYL, THOC5, SIGMAR1, TRAF7, HNRNPUL1, SCRT2, SRPK1, PSMD2, SHROOM3, ZP1, TRADD, PGD, RUVBL2, UBA7, SKP1, PCSK1, JUP, PBX1, LMO4, TMEM203, LMNA, HNRNPC, TRIM32, SSB, MUC1, MSX2, SLC12A7, MAP3K5, SRSF9, RNF144A, SUPT4H1

Column: 13059_2019_1713_MOESM2_ESM.xlsx-Betw_DN-Unnamed_43
Caption: regulatory changes that are invisible to current analytical approaches. Thus, we generated healthy and T**2**  MSigDB enrichments for gene sets with altered centrality. (XLSX 14300 kb)
Genes (134): MKNK2, NFE2L2, RAB6A, MPV17L2, JUN, NEK4, MSX2, IRF7, REL, SUPT4H1, HIF1A, SMARCA4, SPPL3, SRSF9, PINK1, SKIC2, MMP2, NUP88, TUBB4A, TANK, TRIM9, TRIM5, MICAL2, SNRPN, XRCC6, HCFC1, SMARCC1, NFKB2, TICAM1, THOC5, MED1, RUNX1, WDR1, WDR5, LUC7L2, GRB2, RELA, FEV, HLA-B, SRSF8, MYO1C, SRPK1, TFE3, ZNF667, ZNF677, MYC, NR1H4, RAB27A, RNF25, NFKBIB, NME2, SFRP5, MRTFA, MTA2, RUVBL2, IFITM1, POLD4, SREBF2, LDHA, PSMB10, GATA2, YTHDF2, PAWR, PBX1, INPPL1, PRLR, SSB, SIX2, SETD7, INSM1, IGF2, F2RL1, YAP1, NSD3, SKP1, SELENOT, PKHD1, RBM14, MYBBP1A, TP53INP2, RTF1, SFPQ, LMO4, SNCA, HAP1, IRAK1, NFKBIL1, UBA7, TADA3, USP11, PIWIL2, YWHAQ, KARS1, TRPV4, PLA2G10, ZNF593, SLC4A2, PRRX1, HSPA8, MORF4L2, RALA, PIM1, OTUD7B, TRADD, HNRNPR, TGIF1, ZC3H12A, TRIM32, SMAD1, OLFM1, RAB11B, PLCB4, PTPN22, MUC1, TCF3, TRIM31, JUP, MED12, TNIP1, SLC9A1, PSMD3, POLDIP3, SNRNP70, NR1H2, NCOA4, KCNS3, TCIRG1, ZBTB7A, CAVIN1, TRAF7, BUD23, SLC12A7, NUCLEOLIN, PSMD7

Column: 13059_2019_1713_MOESM2_ESM.xlsx-Betw_DN-Unnamed_44
Caption: regulatory changes that are invisible to current analytical approaches. Thus, we generated healthy and T**2**  MSigDB enrichments for gene sets with altered centrality. (XLSX 14300 kb)
Genes (126): ZNF219, PNMA2, POLR2H, ZBTB7A, NFKB2, SHROOM3, PAWR, RASD1, RELA, TRADD, PTPN22, SETD7, TGIF1, TRIM5, NME2, HAP1, GRIN2A, TRIM38, KCNH1, KHSRP, ZNF667, PLCB4, USP16, OLFM1, PINK1, FZD2, SNX6, TUBB4A, SIRT7, TTYH3, SKP1, MED12, INSM1, TAF6, XRCC6, MYO1C, YWHAQ, MAP3K5, VPS72, MKNK2, PSMD7, RTF1, TBL1Y, PRDM16, SAP18, USP11, SNCA, NEUROD1, SIGMAR1, PSMB10, MPZL1, RNF40, PIM1, WWC1, SAV1, TANK, NFKBIB, TICAM1, TCIRG1, NFKBIL1, IGF2, TXNL1, MUC1, GRB2, PROSER1, MYBBP1A, TRIM32, PIH1D1, TAF11, OVOL1, SMARCD1, SLC9A1, MED1, PLA2G10, ZNF593, WDR5, MYD88, SNRPN, TRPV4, IRAK1, SRPK1, SMAD1, PIWIL2, NR1H4, PPM1G, FEV, RAB11B, PRKAR1A, TGIF2, RUNX1, TRIM25, SUPT4H1, RAB27A, NFYC, MYC, SLC16A9, LSM14A, PSMD2, LMO4, NFE2L2, LEPR, BUD23, IFITM1, SFPQ, PRRX1, TCEAL4, TCF3, MRTFA, RUVBL2, MNT, IRF5, SREBF2, JUN, RALA, ZC3H12A, SMO, HCFC1, HLA-B, MECP2, HEXIM1, LDHA, SYNPO, POLR2A, HMG20B, TADA3, TRIM26

Column: 13059_2019_1713_MOESM2_ESM.xlsx-Betw_DN-Unnamed_45
Caption: regulatory changes that are invisible to current analytical approaches. Thus, we generated healthy and T**2**  MSigDB enrichments for gene sets with altered centrality. (XLSX 14300 kb)
Genes (120): SMAD1, TCF3, SUPT4H1, MED12, TAPBP, RALA, TRPV4, XRCC6, SAV1, CAVIN1, NEUROD1, PSMD3, TUBB4A, SIRT7, HAP1, KARS1, SEPHS2, SKP1, TAF6, MGP, NFKBIL1, TRIM5, IFITM1, RBM14, MAP3K5, TNIP1, PTRH2, PKHD1, PSMD2, IRF7, OLFM1, PSMB10, MECP2, S1PR3, YTHDF2, PLCB4, TRIM25, RUVBL2, RNF40, NOTCH3, PGD, JUP, SMAD6, SEMA3E, TRIM32, GRIN2A, LMO4, NME2, SAFB, SIX2, ZNF710, SAFB2, PINK1, SNX6, SPPL3, MRTFA, MNT, ZNF205, MORF4L2, ZBTB42, LSM14A, MMP2, TRIM38, LMNA, PAWR, TRIM9, PRKAR1A, SLC6A17, POLR2H, RBM15B, RASD1, JUN, PRKRA, NFE2L2, GATA2, TTLL3, ZC3H12A, SHROOM3, NR1H2, PRSS3, HEYL, YWHAQ, PBX1, SELENOT, IRAK1, TADA3, TCEAL4, TRADD, SLC9A1, TRAF7, POLD4, YLPM1, SYT13, YAP1, TM9SF1, TRIM26, SLC4A2, PLA2G10, PIEZO1, NEK4, RAB27A, ZBTB7A, HEXIM1, PIM1, FKBP8, TICAM1, USP16, LDHA, SOD2, THOC5, MTA2, MYC, SNCA, TAGLN3, MED1, INSM1, SMARCC1, MYO1C, PPRC1, RELA

Column: 13059_2019_1713_MOESM2_ESM.xlsx-Betw_DN-Unnamed_46
Caption: regulatory changes that are invisible to current analytical approaches. Thus, we generated healthy and T**2**  MSigDB enrichments for gene sets with altered centrality. (XLSX 14300 kb)
Genes (107): MUC1, LAMA2, ZMIZ2, YWHAQ, SAV1, PIWIL2, SMARCD1, MYBBP1A, MTA2, PIP4P2, LMO4, TRPV4, HMG20B, JUN, ZNF219, LMNA, VPS72, ZP1, PRKAR1A, PIGS, SIRT7, IRF5, NUCLEOLIN, ZC3H12A, RAB11B, NR1H2, TNIP1, SLC9A1, NR1H4, RAB6A, HEYL, SMAD1, NME2, SHROOM3, RNF40, MED1, RUVBL2, SREBF2, TUBB4A, MED12, HIF1A, PTRH2, TRIM32, SMAD6, TBL1Y, NFE2L2, RAB2A, NEUROD1, PIM1, MNT, IGF2, ZNF205, NSD3, PRKRA, MAP3K5, MECP2, TRAF7, USP16, ZNF207, PSMD7, TRIM5, SIX2, SEMA3E, MICAL2, SMO, SDF4, PIR, PPM1G, RUNX1, PROSER1, GATA2, PSMB10, PAWR, TAPBP, SMARCA4, NFKB2, LUC7L2, PRRX1, SPOP, TCIRG1, NAALADL2, TCF3, TP53INP2, PINK1, PRLR, LSM14A, KHSRP, PIH1D1, MRTFA, WWC1, TRIM31, MYD88, SOD2, PSMD3, ZNF215, HCFC1, SPPL3, ZBTB7A, SFRP5, SKP1, SMG5, MYC, NUP88, ZNF593, NOSTRIN, RHOG, THUMPD3
